Paper: PMC9307606
Source: Rummagene, which extracts columns of genes from supplementary tables. Genes are given as human symbols even where the study used another organism, and not in the table's order.

Column: 41598_2022_Article_16369.nxml--Gene
Caption: IPSC (day 0) and organoids collected at different time points (day **2**)  Primers used for RT-qPCRNANOGPAX6NEUROD1TUBB3MAP2GFAPCALB1PCP4HPRTSYPMSI1NOTCH1BDNFGPHNATOH1SLC17A7SLC32A1SQSTM1MAP1LC3BNEFL
Genes (20): HPRT1, MAP2, SLC17A7, TUBB3, CALB1, MSI1, SQSTM1, GFAP, BDNF, NANOG, SLC32A1, MAP1LC3B, SYP, PAX6, NEFL, GPHN, NEUROD1, NOTCH1, ATOH1, PCP4
